Paper: PMC10276817
Source: Rummagene, which extracts columns of genes from supplementary tables. Genes are given as human symbols even where the study used another organism, and not in the table's order.

Column: 41598_2023_35479_MOESM1_ESM.xlsx-Hospital_Ct_Values-Patient; 41598_2023_35479_MOESM1_ESM.xlsx-Samples-Patient
Caption: predictive value were determined, using the laboratory-based RT-PCR as a reference standard (Supplementary Data **S1**)  Supplementary Information 1
Genes (16): PSMD1, RPS13, RPS15, RPS16, RPS17, RPS18, RPS19, RPS20, RPS21, RPS23, RPS24, RPS25, RPS26, RPS27, RPS28, RPS5
